Paper: PMC6637853
Source: Rummagene, which extracts columns of genes from supplementary tables. Genes are given as human symbols even where the study used another organism, and not in the table's order.

Column: Table_11.xlsx-OA-Unnamed_8; Table_11.xlsx-CLA-Unnamed_8
Caption: biological relevance on fatty acid composition of the top 10 genes is presented in **Supplementary Table 11**  Click here for additional data file
Genes (7): MYH1 ACTA1 TTN NEB ALDOA CKM MYL11

Column: Table_8.xlsx-OA-Unnamed_1
Caption: genes for OA and CLA content and their associated GO terms are shown in **Supplemental Table 8**  Click here for additional data file
Genes (14): ZNF48 EIF2S3 LSM6 HIKESHI DUSP7 FRAT1 ATP6V0E1 C12orf57 GAL3ST3 FRS3 SNRPC CATSPERE TEX30 SPMAP2

Column: Table_8.xlsx-CLA-Unnamed_1
Caption: genes for OA and CLA content and their associated GO terms are shown in **Supplemental Table 8**  Click here for additional data file
Genes (16): VAMP5 ERO1A CALR3 GNL2 CEBPD SELENOO WDR55 CDYL TMEM115 KAT5 RTCA PIGP ZNF333 DYNLT2B PSMG1 BLVRB

Column: Table_10.xlsx-RFI1-Unnamed_3
Caption: values. For RIF2, 108 transcripts had negative values, while 16,512 transcripts had positive values (**Supplementary Table 10**)  Click here for additional data file
Genes (8): CKM GNRH1 TPM2 TRPV4 PCNX2 NEB TTN ALDOA

Column: Table_10.xlsx-RFI2-Unnamed_3
Caption: values. For RIF2, 108 transcripts had negative values, while 16,512 transcripts had positive values (**Supplementary Table 10**)  Click here for additional data file
Genes (10): TPM2 CMYA5 PDLIM3 TPM1 DES ACTA1 NEB ALDOA CKM MYH1

Column: Table_4.xlsx-bta-miR-2419-5p-Supplementary_Table_S4_Full_list_of_bta-miR-126-5p_and_bta-miR-2419-5p_predicted_target_genes_identified_by_Targetscan_and_miRanda_software
Caption: Among the 3,619 bta-miR-126-5p target genes (**Supplementary Table 4**)  Click here for additional data file
Genes (354): ARHGAP4 TTC28 PAFAH1B1 PDGFB MYLK4 SAMD5 FKRP TGFBR2 CAV3 ATG2A LZTFL1 PNMA8A USP36 RMP64 HCN1 ACSS2 SYNPO2L WNK3 SOX11 DENND11 CEP20 KANSL3 CYB5R1 UCK2 ZBTB38 MBD6 FOXO6 HRH2 CSNK1G3 CHCHD7 SUPT16H FCHSD1 HEATR1 KLHL15 KCTD1 LCN10 POU6F2 CREB5 NIBAN1 H2BC26 ARHGEF18 PRORP LILRA4 PCGF5 PCOLCE2 NCBP3 CELF2 CREM H3-3B POLR1F CHMP3 RFX7 CA12 NFE2L1 CAMLG UTP25 ELL2 FMN2 CDH7 ABCG1 TRIM67 SH3BGR TNFRSF11A GINS4 CLUH APTX ARHGAP18 AP1S2 PRPS2 LRCH2 GRM1 TSPAN14 GPR132 MARCHF4 NEBL ITIH5 MCIDAS RNF150 ZKSCAN2 FOXP2 DYRK1B FCHSD2 KIF13A NRDE2 NUS1 ERG SF3A1 INSR RAD54L2 DRGX SEL1L3 FBXL18 KIRREL3 AFF1 IQSEC3 XXYLT1 DPYSL2 SNTB2 PPP6R3 SGMS2 SERPINA7 MAP2K6 FBXO39 FAM187A LIN52 DDX54 RSPH9 CDK6 CPSF6 DNAAF19 PTGR3 TRIM2 RESF1 ACP6 GAN LRP4 ZNF451 GALNT17 VWA1 GK CLCN4 NADK PACRGL CALML4 GRK4 FRMPD4 PSTK PRIMA1 AKAP9 OPA3 IPO8 IMP3 ATF2 BCL9L SRL UROS NCKAP1 ARFIP1 SCRT1 PAPPA HELLS PRPF40A GNAS CPAP ZMYND8 PCYT2 C4orf50 HOXB2 DSEL HCRTR1 GPC6 RASA1 RADIL CHD2 ZNF74 CCR6 GINM1 NACC2 TARS3 MLF1 TRPV1 SCN5A ZNF268 RGS16 MRPS27 PTTG1IP MTARC1 TNFRSF13C GNG7 CMC2 SLC35H1 M6PR NPBWR1 ZZEF1 HRK CNKSR3 VWC2 RAI1 STK38 AZIN1 CRTC1 BSND CSMD2 RRAGD YOD1 NCOR1 CNTNAP2 INSIG1 RSPO1 TNNI1 NT5C2 HS3ST3A1 ARL6IP4 ALDH7A1 PCYT1B PLXNA4 CAND1 SULT4A1 FBXL7 RSL1D1 PELI3 S1PR5 SV2B PLEKHA8 SORCS2 RCAN1 BCAT1 QPCT SLC9B2 CDC20B MEDAG LIMK2 ZNF568 CSNK2A2 AARD MYCL RNF103-CHMP3 CACHD1 CEP43 PDLIM3 ENPP6 MORF4L1 UBE2E3 JMJD1C NOL10 KIAA1614 SPPL3 ZNF366 GPR83 H4C15 KIF1C KIAA0930 ARL6IP6 TMEM178B PURA MAVS ARX SKI ITPA EPHA4 KCNJ6 RFX6 RAB4A RIC1 C2CD4A SAMD13 MRGPRF COTL1 RPRD2 MAP2K7 GRID1 METTL24 PSME3 RBM19 FGD3 TTPAL INAVA PEAK1 CDK17 PRKAG2 EVX2 ZNF226 PBX3 IGF2BP1 PSME4 PTPRT ZNF704 SMIM13 ABCB8 PGM2 APOLD1 ENC1 SHPK CLDN10 PALM2AKAP2 THNSL1 ZBTB20 ZNF347 COL9A2 CDKN2B FN1 SLIT2 INTU WAC SNX11 C1orf226 GOLGA1 SHC4 LAGE3 POM121 NUF2 NECTIN3 TLR4 MED29 SSH2 CLIC5 PACS2 RP9 SLC35E3 CA8 AGTPBP1 ANTXR2 TTLL11 HAPSTR1 ZFP36L2 USHBP1 SOSTDC1 MOV10 INTS15 TOGARAM2 TLCD2 STRBP SP3 PRELP TBC1D8 KLHDC7A AUH FOXD3 ARFGEF2 FLT1 CPN2 AGPAT4 TMEM39A PLOD2 LIAT1 MED22 TRPM8 CCNF RPS27A CDH13 CASZ1 AGRN NOS1 SLC35D1 LARP4 FBXL20 PAK5 PPP4R1 BCAS1 TIPE3 RCL1 MTMR1 VANGL2 HOXA9 CD28 PRKAR1A TLN2 COL4A6 PNPLA8 SPRY1 KSR1 TAP2 FAM107B CYP3A5

Column: Table_6.xlsx-H_MEred-Unnamed_3
Caption: red, blue, and black modules were enriched for insulin resistance and insulin signaling pathway (**Supplementary Table 6**)  Click here for additional data file
Genes (8): PTPN11 ACACB RPS6KA3 PDPK1 CREB1 PRKAB2 PRKAA2 STAT3

Column: Table_6.xlsx-H_MEblue-Unnamed_3
Caption: red, blue, and black modules were enriched for insulin resistance and insulin signaling pathway (**Supplementary Table 6**)  Click here for additional data file
Genes (12): CRTC2 OGT PIK3CB MAPK8 PTPN11 IRS1 FOXO1 PDPK1 PPARGC1A CREB1 PRKAB2 AKT3

Column: Table_6.xlsx-H_MEblack-Unnamed_3
Caption: red, blue, and black modules were enriched for insulin resistance and insulin signaling pathway (**Supplementary Table 6**)  Click here for additional data file
Genes (37): CBLB GYS2 PHKG2 TSC1 EIF4EBP1 SOS1 PPP1R3B PPP1CC PDPK1 SHC3 CALML4 PRKAA2 SREBF1 AKT3 SHC1 MAPK9 SOCS3 GCK PRKAA1 PPARGC1A PTPN1 PPP1CB EXOC7 PPP1R3C MAPK8 MAPK3 PTPRF IRS1 FOXO1 ELK1 CALM1 MAPK10 PRKACB PRKAB2 IRS2 SOCS4 PIK3CB

Column: Table_6.xlsx-L_MEblue-Unnamed_3
Caption: red, blue, and black modules were enriched for insulin resistance and insulin signaling pathway (**Supplementary Table 6**)  Click here for additional data file
Genes (14): IRS1 PIK3R1 LIPE SOS1 EIF4E KRAS SOCS4 TSC1 MAPK8 PRKAB2 PPP1R3C SOCS1 PIK3CB SOCS2

Column: Table_6.xlsx-L_MEred-Unnamed_3
Caption: red, blue, and black modules were enriched for insulin resistance and insulin signaling pathway (**Supplementary Table 6**)  Click here for additional data file
Genes (30): AKT3 MAP4K1 TGFBR1 FAS DUSP3 NFATC3 RPS6KA5 CACNB4 TGFB2 RAP1A MAP3K8 FGF16 CACNA1G PAK1 NGF STK3 FLNB MAPK8 PDGFA GNA12 FGFR1 ARRB1 ELK1 CACNG7 ELK4 SOS1 GNG12 RAC2 TRAF6 MAP3K3

Column: Table_9.xlsx-RFI1-Unnamed_3
Caption: values. For RIF2, 16,684 transcripts had negative values, while 127 transcripts had positive values (**Supplementary Table 9**)  Click here for additional data file
Genes (9): GPR75 MYL1 TPM1 RDM1 TPM2 CKM TRPV3 KCNJ1 ALDOA

Column: Table_9.xlsx-RFI2-Unnamed_3
Caption: values. For RIF2, 16,684 transcripts had negative values, while 127 transcripts had positive values (**Supplementary Table 9**)  Click here for additional data file
Genes (9): TPM1 TPM2 ACTN2 TNNT1 MYOT CSDE1 ALDOA CKM MYL1

Column: Table_5.xlsx-H_MEmagenta-Unnamed_3
Caption: miRNA target genes from magenta and turquoise modules were significantly enriched for insulin resistance (**Supplementary Table 5**)  Click here for additional data file
Genes (16): CRTC2 PPP1R3B SOCS3 PPARA MAPK8 G6PC3 OGT RPS6KA3 PIK3CB PDPK1 RPS6KA6 MLXIP PPP1CB STAT3 PRKCE CPT1A

Column: Table_5.xlsx-H_MEblack-Unnamed_3
Caption: miRNA target genes from magenta and turquoise modules were significantly enriched for insulin resistance (**Supplementary Table 5**)  Click here for additional data file
Genes (19): MAP3K5 NLK RAC1 MAP4K3 MECOM RASA1 KRAS CACNA1B RASGRP3 TGFBR1 MAP2K1 MRAS STK4 CACNA1G PAK1 CACNB4 GNG12 MAP3K3 PPP3CA

Column: Table_5.xlsx-H_MEturquoise-Unnamed_3
Caption: miRNA target genes from magenta and turquoise modules were significantly enriched for insulin resistance (**Supplementary Table 5**)  Click here for additional data file
Genes (14): PRKCQ PPARGC1A CREB1 PRKAA2 PIK3CD PPP1R3D SOCS3 PRKCD GFPT2 PIK3CB PPP1CB IRS1 MAPK8 IRS2

Column: Table_5.xlsx-L_MEturquoise-Unnamed_3
Caption: miRNA target genes from magenta and turquoise modules were significantly enriched for insulin resistance (**Supplementary Table 5**)  Click here for additional data file
Genes (23): RAB2A LIPE PIK3CB LEPR EEF2K RAB8A TSC1 IRS1 PIK3CD AKT3 PRKAB2 FOXO1 PIK3R1 RAB10 CREB1 PIK3CA PPARGC1A PDPK1 IRS2 PPP2R5E G6PC3 PRKAA2 MAP3K7

Column: Table_5.xlsx-L_MEpink-Unnamed_3
Caption: miRNA target genes from magenta and turquoise modules were significantly enriched for insulin resistance (**Supplementary Table 5**)  Click here for additional data file
Genes (49): ACACB PPARGC1A IRS1 GCK EIF4EBP1 AKT2 CRK SOCS2 PHKG2 G6PC1 MAPK10 PRKACB SOS1 IKBKB IRS2 AKT3 CALML4 PRKAG1 SREBF1 MAPK9 SHC3 PHKG1 PDPK1 PIK3R5 SOCS4 ELK1 PPP1CC INPPL1 SHC1 PIK3CB PIK3CD G6PC2 TSC1 EXOC7 PIK3CA FOXO1 SOCS3 PPP1R3B G6PC3 PRKAA2 RPTOR RAPGEF1 PPP1R3F RPS6 MAPK8 FASN PRKACA PRKAB2 PPP1R3D

Column: Table_5.xlsx-L_MEblue-Unnamed_3
Caption: miRNA target genes from magenta and turquoise modules were significantly enriched for insulin resistance (**Supplementary Table 5**)  Click here for additional data file
Genes (17): ESR1 PRKACB PDPK1 STAT3 WNT2B PDCD4 ANK3 THBS1 RDX KRAS PIK3R1 EIF4B HIF1A FRS2 HGF DDX5 TIMP3

Column: Table_5.xlsx-L_MEyellow-Unnamed_3
Caption: miRNA target genes from magenta and turquoise modules were significantly enriched for insulin resistance (**Supplementary Table 5**)  Click here for additional data file
Genes (37): TBL1XR1 LEF1 DKK1 DVL3 CAMK2A FZD2 WNT7A WNT5A MAPK9 CACYBP CCND1 MAPK10 WNT3 FZD5 WNT2B BAMBI GPC4 CTBP2 APC NKD1 PLCB1 NFATC3 FZD1 SOST CSNK2A1 SKP1 ROCK2 NLK MAP3K7 FZD4 PRKACB AXIN1 PPP3CA VANGL1 CAMK2D PRICKLE1 WNT16

Column: Table_5.xlsx-L_MEgreen-Unnamed_3
Caption: miRNA target genes from magenta and turquoise modules were significantly enriched for insulin resistance (**Supplementary Table 5**)  Click here for additional data file
Genes (21): PRKAB2 KRAS PRKAR1A PHKG2 PRKAA2 PIK3CB SOCS2 IRS2 MTOR IRS1 CALML4 PPARGC1A ELK1 PIK3CA AKT3 PRKAR2B IRS4 SHC3 SOS1 INPPL1 MAPK10
